Paper: PMC8121805
Gene lists read by software from the paper's tables and supplementary files (Rummagene). Names were converted to human gene symbols, whatever the organism studied; row order is not kept.

Column: 41467_2021_23152_MOESM3_ESM.xlsx-Fig_4-Unnamed_10
Genes (17): PRDM9, EZH2, SETD7, KMT2A, ASH1L, PRMT3, NSD1, NSD3, SMYD1, SMYD2, CARM1, DOT1L, NSD2, PRMT1, PRMT6, SETD2, SUV39H2
